Paper: PMC8065599
Source: Rummagene, which extracts columns of genes from supplementary tables. Genes are given as human symbols even where the study used another organism, and not in the table's order.

Column: biomolecules-11-00531.nxml--Gene_Names
Caption: novel proteins that have not been previously linked to the IGF1 signaling pathway [47] (**Table 1**)  Nuclear IGF1R interactors in breast cells. Nuclear extracts of benign MCF10A cells were immunoprecipitated with an IGF1R antibody, after which mass spectroscopy analysis was conducted to identify candidate IGF1R interactorsALDH18A1TJP2SIPA1L1RPS29VAPBTJP1C17orf85NUP88IGF1RFAM162ASPRR1BTJAP1TUBBRAP1ANOM1PABPC1ZNF687SART1NHP2L1
Genes (19): ALDH18A1, FAM162A, IGF1R, NCBP3, NOM1, NUP88, PABPC1, RAP1A, RPS29, SART1, SIPA1L1, SNU13, SPRR1B, TJAP1, TJP1, TJP2, TUBB, VAPB, ZNF687
